Paper: PMC12369163
Source: Rummagene, which extracts columns of genes from supplementary tables. Genes are given as human symbols even where the study used another organism, and not in the table's order.

Column: 12906_2025_Article_5046.nxml-Table_1-Name; 12906_2025_Article_5046.nxml-Table_4-Target
Genes (10): SRC, IL2, IL1B, TNF, STAT3, AKT1, EGFR, VEGFA, FOS, CASP3
